Gene lists read by software from the paper's tables and supplementary files (Rummagene). Names were converted to human gene symbols, whatever the organism studied; row order is not kept.

Genes (52): IFI27, KRT6A, SLC2A3, TRIM14, IFIT1, MMP9, PHLDA1, ARSB, UPP1, IFIT2, FUT2, SCD, SP100, TNFAIP3, ADIRF, CYP1A1, SERPINB2, AREG, MLLT10, SPRR3, SLC2A1, IFITM1, ISG15, LRP3, GABBR2, ITGA10, DHRS2, EGR1, INSIG1, IRF9, GMDS, RRAD, TXNRD2, NMI, PODXL, TNF, EREG, UBE2E1, STAT1, IFNA1, HMGA1, ITGA2, CYP1B1, CHST6, PARP12, DLX2, IL12B, PSEN2, MME, MAFF, EMP1, CAV2
Column: 1477-7827-4-27.nxml--Abbreviation
Caption: Among the 22,277 genes spotted on the array, **1**  Primers used for quantitative real-time PCRARSBCHST6CYP1A1CYP1B1DHRS2FUT2GMDSMMP9MMETXNRD2PODXLZC3HDC1SCDUBE2E1UPP1IL12BDLX2EGR1HMGA1IFR7ISGF3GMLLT10NMISP100TNFAIP3MAFFGPR51IFNA1STAT1SLC2A1SLC2A3AREGCAV2DNALC3EREGEMP1FLJ20035INSIG1ITGA10ITGA2IFITM1G1P2IFI27IFIT1IFIT2KRT6ALRP3PSEN2RRADSERPINB2SPRR3TRIM14TNFC10orf116PHLDA1

Paper: PMC1557667
